Gene lists read by software from the paper's tables and supplementary files (Rummagene). Names were converted to human gene symbols, whatever the organism studied; row order is not kept.

Genes (10): ATP1A1, SLC34A2, SLC20A1, TRPV5, SLC26A9, CABP1, SLC20A2, SLC2A9, SLC9A2, SLC7A1
Column: main.nxml-Table_2-Gene

Paper: PMC12721261
